Source: Rummagene, which extracts columns of genes from supplementary tables. Genes are given as human symbols even where the study used another organism, and not in the table's order.

Genes (577): A1BG A2M A2ML1 ACTB ACTC1 ACTG1 ACTN1 ACTN4 ACTR2 ACTR3 ADH7 ADK ADSS2 AFM AGT AHCY AHNAK AHSG AKR1A1 AKR1B10 ALAD ALB ALDH1A1 ALDH3A1 ALDH9A1 ALDOA ALDOC ALPL AMBP AMY1A ANPEP ANXA1 ANXA11 ANXA2 ANXA3 ANXA4 ANXA5 ANXA6 APCS APEH APOA1 APOB APOD APOE APOH APOM APRT ARF1 ARG1 ARHGDIA ARHGDIB ARPC1B ARPC2 ARPC3 ARPC4 ARPC5 ASAH1 ATAD3B ATP6V1A ATP6V1B1 ATP6V1B2 ATRN AZGP1 AZU1 B2M BASP1 BLMH BLVRA BLVRB BPI BPIFA2 BPIFB1 BPIFB2 BST1 BTD C1QTNF3 C1RL C3 C4A C4BPA C6orf58 CA2 CA6 CAB39 CALM1 CALML3 CALML5 CALR CALU CAMP CANX CAP1 CAPG CAPN1 CAPNS1 CAPZA1 CAPZA2 CAPZB CAT CBR1 CCL28 CCT2 CCT3 CCT4 CCT8 CD14 CD44 CD55 CD59 CD5L CD9 CDA CDC42 CDH1 CEACAM1 CEACAM5 CEACAM6 CEACAM8 CES1 CES2 CFB CFH CFL1 CFP CHI3L2 CLC CLCA4 CLIC1 CLTC CLU COL14A1 COL6A1 CORO1A CORO1C COTL1 CP CPE CPNE3 CPPED1 CPQ CRABP2 CRISP3 CRNN CS CST1 CST2 CST3 CST4 CST5 CSTA CSTB CTBS CTSB CTSC CTSD CTSG CTSH CTSL CTSS CTSZ CYBA CYBB CYFIP2 CYRIB DAG1 DBI DCD DEFA3 DEFB1 DMBT1 DNAJC3 DNER DPP3 DPP4 DPP7 DSC1 DSC2 DSG1 DSG3 DSP DYNC1H1 DYSF ECM1 EEF1A1 EEF1B2 EEF1D EEF1G EEF2 EFHD2 EGF EHD1 EIF6 ELANE ENDOU ENO1 ERAP1 ERO1A EZR FABP5 FAH FAM3B FAM3D FCGBP FCN1 FCN3 FERMT3 FGA FGB FGG FKBP1A FLG2 FLNA FLOT1 FN1 FOLR1 FSTL1 FUCA1 FURIN FUT6 G6PD GALNT6 GALNT7 GANAB GAPDH GBA1 GBE1 GC GCA GDI2 GFPT1 GGCT GGH GGT1 GLG1 GLIPR2 GLOD4 GLUL GM2A GMFG GNAI2 GNAQ GNAS GNB1 GOLM1 GOT1 GOT2 GPI GPRC5B GRB2 GRN GSN GSR GSS GSTO1 GSTP1 GUSB GYG1 GYS1 H2AC11 H2BC12 H3C15 H4C1 HBA1 HBB HEBP2 HEXA HEXB HK3 HMGB1 HMGB2 HNRNPA2B1 HP HPRT1 HPX HRG HRNR HSP90AA1 HSP90AB1 HSP90B1 HSPA13 HSPA1A HSPA4 HSPA5 HSPA6 HSPA8 HSPB1 HSPD1 HTRA1 HYOU1 IDH1 IGLL1 IGLL5 IL18 IL1RN IL6ST IMPA1 IMPDH2 IQGAP1 ITGAM ITGB2 ITIH1 ITIH2 ITIH4 JCHAIN JUP KLK1 KLK10 KLK11 KLK13 KLK6 KNG1 KPRP KRT1 KRT10 KRT13 KRT14 KRT16 KRT17 KRT2 KRT4 KRT5 KRT6A KRT6B KRT73 KRT78 KRT80 KRT9 LAMP1 LAMP2 LCN1 LCN2 LCP1 LDHA LDHB LGALS3 LGALS3BP LGALS7 LOC102723407 LPO LRG1 LSP1 LTA4H LTF LY6D LYN LYPD3 LYZ MAN1A1 MANBA MDH1 MDH2 MELTF MGP MMP8 MMP9 MNDA MPO MSLN MSN MUC16 MUC5B MUC7 MVP MYDGF MYH14 MYH9 MYL12B MYL6 MYO1D NAGA NAGK NAGLU NAMPT NAPRT NCF1 NCF2 NDRG3 NME1 NME2 NPC2 NPEPPS NT5C2 NUCB1 NUCB2 OLFM4 ORM1 ORM2 P4HB PAM PARK7 PARP4 PCBP1 PCMT1 PDCD6IP PDIA3 PDIA4 PDXK PEBP1 PFKL PFN1 PGAM1 PGD PGK1 PGLYRP1 PGLYRP2 PGM1 PGM2 PIGR PIP PKM PLA2G2A PLBD1 PLG PLOD1 PLS3 PLTP PNP PPA1 PPIA PPIB PRB1 PRB2 PRB3 PRB4 PRCP PRDX1 PRDX2 PRDX4 PRDX5 PRDX6 PRH1 PRKCSH PROM1 PROS1 PRR27 PRSS1 PRSS27 PRSS8 PRTN3 PSAP PSMA1 PSMA2 PSMA3 PSMA4 PSMA5 PSMA6 PSMA7 PSMB1 PSMB2 PSMB4 PSMB6 PSMD3 PSME1 PTGR1 PTPN6 PTPRC PYGL QSOX1 RAB10 RAB11B RAB1B RAB27A RAB2A RAB5C RAB7A RAC2 RALB RAN RAP1B RARRES1 RBP4 RETN RHCG RHOA RHOG RNASE2 RNASE3 RNASE4 RNASET2 RNH1 RNPEP ROCK1 RPL10A RPLP0 RPS18 S100A11 S100A12 S100A4 S100A6 S100A7 S100A8 S100A9 S100P SBSN SDCBP SELENOP SERPINA1 SERPINA3 SERPINA4 SERPINA6 SERPINB1 SERPINB10 SERPINB12 SERPINB13 SERPINB3 SERPINB4 SERPINB5 SERPINB6 SERPINC1 SERPINF1 SERPINF2 SERPING1 SERPINI1 SFN SFRP1 SIL1 SIRPA SLC25A5 SLC2A3 SLPI SOD1 SOD3 SPARCL1 SPINK5 SPINT1 SPINT2 SPRR1A SPRR3 SPTAN1 ST13 STOM STXBP2 TAGLN2 TALDO1 TARS1 TCN1 TF TGM1 TGM3 THBS1 TIMP1 TKT TLN1 TMPRSS11A TMPRSS11B TMPRSS11D TPI1 TPM3 TPM4 TPP1 TPT1 TSN TSPO TTR TUBA1B TUBB4B TXN UBA1 UBC UBE2L3 UGP2 VASP VAT1 VCL VCP VIM VSIG10L VTN WDR1 WFDC2 YWHAB YWHAE YWHAG YWHAH YWHAQ YWHAZ ZG16B
Column: 41598_2024_82488_MOESM2_ESM.xlsx-Supplementary_Table_3-Proteins_identified_by_LC-MS_MS

Genes (740): A2M A2ML1 ABI1 ACLY ACTB ACTC1 ACTG1 ACTN1 ACTN4 ACTR1A ACTR2 ACTR3 ADAM10 ADAM9 ADGRE5 ADGRG2 ADH7 ADSS2 AGR2 AHCY AHNAK AHSG ALB ALDH16A1 ALDH1A1 ALDH2 ALDH3A1 ALDH3B1 ALDOA ALDOC ALOX5AP ALPL AMPD3 AMY1A ANO1 ANPEP ANXA1 ANXA11 ANXA2 ANXA3 ANXA4 ANXA5 ANXA6 ANXA7 ANXA8L1 AP2B1 APEH APMAP APOA1 APOA2 APOB APOD APOE APRT AQP5 ARF1 ARF4 ARF5 ARF6 ARG1 ARHGAP45 ARHGDIA ARHGDIB ARL8B ARPC1A ARPC1B ARPC2 ARPC3 ARPC4 ARPC5 ARRDC1 ASAH1 ATAD3B ATP1A1 ATP5F1A ATP5F1B ATP6V1A ATP6V1B1 ATP6V1B2 ATP6V1C1 ATP6V1E1 ATP6V1G1 AZGP1 AZU1 B2M B3GNT3 B4GALT1 BAIAP2 BASP1 BIN2 BLMH BLVRA BLVRB BPI BPIFA1 BPIFA2 BPIFB1 BPIFB2 BROX BST1 C1GALT1C1 C1QA C1QB C1QC C1QTNF3 C3 C4A C4BPA C5 C5AR1 C6orf58 C9 CA4 CA6 CAB39 CAD CALM1 CALML3 CALML5 CALR CAMP CAND1 CANT1 CAP1 CAPG CAPN1 CAPN2 CAPNS1 CAPZA1 CAPZA2 CAPZB CAST CAT CBR1 CCL28 CCT2 CCT3 CCT4 CCT5 CCT6A CCT7 CCT8 CD14 CD44 CD47 CD53 CD55 CD59 CD5L CD63 CD81 CD82 CD9 CDC42 CDC50A CDH1 CEACAM1 CEACAM5 CEACAM6 CEACAM7 CEACAM8 CFB CFH CFL1 CHMP1B CHMP2A CHMP4B CHMP5 CLC CLCA4 CLDN4 CLIC1 CLIC4 CLTC CLU CNN2 CNP COL14A1 COL1A2 COL6A1 COPA COPB1 CORO1A CORO1C COTL1 CP CPE CPNE1 CPNE3 CRABP2 CRCT1 CRISP3 CRNN CS CST1 CST2 CST3 CST4 CST5 CSTA CSTB CTSC CTSG CTSH CYBA CYBB CYFIP2 CYRIB DARS1 DCD DEFA3 DERA DMBT1 DNAJA2 DNAJC13 DNAJC3 DNAJC5 DNM2 DOCK2 DPP4 DSC1 DSC2 DSC3 DSG1 DSG3 DSP DSTN DUOX2 DYNC1H1 DYSF ECM1 EEA1 EEF1A1 EEF1D EEF1G EEF2 EFHD2 EHD1 EHD4 EIF4A1 EIF5A EIF6 ELANE ELMO1 EML2 ENDOU ENO1 ENPP3 EPS8L1 EPS8L2 ERO1A ERP44 ESD EVI2B EZR FABP5 FAM3B FCAR FCGBP FCGR3B FCN1 FCN3 FERMT3 FGA FGB FGG FGR FKBP1A FLG2 FLNA FLOT1 FLOT2 FMNL1 FN1 FOLR1 FPR1 FRK FTH1 FURIN FUT6 G6PD GALNT12 GALNT3 GANAB GAPDH GBE1 GCA GCNT3 GDI2 GGCT GGT1 GLIPR2 GLUL GM2A GMFG GNA11 GNAI2 GNAI3 GNAQ GNAS GNB1 GNB2 GOLM1 GPI GPRC5A GPRC5B GPRC5C GRN GSN GSR GSTO1 GSTP1 GYG1 GYS1 H2AC11 H2BC12 H3-7 H3C15 H4C1 H6PD HBA1 HBB HK3 HLA-A HLA-B HLA-C HNRNPA2B1 HP HRG HRNR HSP90AA1 HSP90AB1 HSP90B1 HSPA13 HSPA1A HSPA5 HSPA8 HSPB1 HSPD1 HTRA1 HVCN1 HYOU1 ICAM3 IDH1 IDH2 IGLL5 IL1RN IMPDH1 IMPDH2 IQGAP1 IST1 ITGAM ITGB2 ITIH1 ITIH2 ITIH4 JCHAIN JUP KIF5B KLK1 KLK10 KLK12 KNG1 KRAS KRT1 KRT10 KRT13 KRT14 KRT16 KRT17 KRT2 KRT4 KRT5 KRT6A KRT6B KRT73 KRT77 KRT78 KRT80 KRT9 LAMP1 LAMP2 LCN1 LCN2 LCP1 LDHA LDHB LGALS3 LGALS3BP LGALS7 LOC102723407 LOXHD1 LPO LRP1B LSP1 LTA4H LTB4R LTF LY6D LYN LYPLA1 LYZ MAN1A1 MAPK1 MARCKS MCEMP1 MDH1 MDH2 MELTF MFGE8 MGAM MGAT1 MGP MME MMP8 MMP9 MNDA MOB1B MPO MS4A3 MSN MUC1 MUC16 MUC21 MUC4 MUC5AC MUC5B MUC7 MVP MYADM MYH14 MYH9 MYL12B MYL3 MYL6 MYO1C MYO1D MYO1F MYO1G NADSYN1 NAGK NAMPT NAPA NBEAL2 NCCRP1 NCF1 NCF2 NCF4 NCKAP1L NDRG3 NDST3 NHERF1 NIBAN1 NIBAN2 NME1 NME2 NPC2 NPEPPS NQO1 NT5C2 NUCB1 NUCB2 OLFM4 OSTF1 P4HB PACSIN2 PADI2 PAFAH1B1 PAICS PAM PARK7 PARP4 PCBP1 PDCD10 PDCD6 PDCD6IP PDIA3 PEBP1 PFKL PFN1 PGAM1 PGD PGK1 PGLYRP1 PGM1 PGM2 PI3 PIGR PIP PITPNA PKM PLBD1 PLEKHO2 PLG PLOD1 PLP2 PLS3 PLSCR1 PLTP PPIA PPIB PPM1L PPP1CA PPP2R1A PRB1 PRB3 PRDX1 PRDX2 PRDX4 PRDX5 PRDX6 PRELP PRH1 PRKACA PRKCD PROM1 PROM2 PROS1 PRPS1 PRR27 PRSS1 PRSS23 PRSS8 PRTN3 PSAP PSMA1 PSMA2 PSMA3 PSMA4 PSMA5 PSMA6 PSMA7 PSMB1 PSMB2 PSMB3 PSMB4 PSMB5 PSMB6 PSMB7 PSMC2 PSMC4 PSMC5 PSMD1 PSMD12 PSMD2 PSMD3 PSMD6 PSMD7 PSMD8 PSME1 PTGR1 PTPN6 PTPRC PTPRJ PYGB PYGL QSOX1 RAB10 RAB11B RAB14 RAB1A RAB1B RAB21 RAB27A RAB2A RAB31 RAB35 RAB3D RAB5B RAB5C RAB6A RAB7A RAB8A RAB8B RAC1 RAC2 RACK1 RALA RALB RAN RAP1A RAP1B RAP2B RARRES1 RDX RETN RHCG RHOA RHOG RNASE3 RNH1 ROCK1 RP2 RPL10A RPL12 RPL14 RPL15 RPLP0 RPS18 RPS3 RPSA RRAS RRAS2 RTN3 S100A10 S100A11 S100A12 S100A14 S100A16 S100A4 S100A6 S100A7 S100A8 S100A9 SAA1 SBSN SCAMP2 SDCBP SDCBP2 SEPTIN7 SERPINA1 SERPINA3 SERPINB1 SERPINB10 SERPINB12 SERPINB13 SERPINB3 SERPINB5 SERPINB6 SERPINC1 SERPIND1 SERPING1 SFN SFRP1 SIGLEC5 SIL1 SIRPA SLC13A2 SLC15A2 SLC16A3 SLC25A3 SLC25A5 SLC26A9 SLC2A3 SLC37A2 SLC44A2 SLC44A4 SLC5A1 SLC6A14 SLK SLPI SNAP23 SNX18 SOD1 SOD2 SOD3 SPARCL1 SPINT2 SPN SPRR1A SPRR2B SPRR3 SPTAN1 SPTBN1 ST13 ST3GAL1 ST3GAL6 STEAP4 STK10 STK24 STOM STX3 STXBP2 SYPL1 TACSTD2 TAGLN2 TALDO1 TAOK3 TARS1 TCN1 TCP1 TF TFF3 TGFBI TGM1 TGM3 THBS1 TIMP1 TKT TLN1 TMBIM1 TMC4 TMPRSS11B TMPRSS11D TPI1 TPM3 TPM4 TPP1 TPP2 TPT1 TSG101 TSPAN1 TSPAN6 TSPO TUBA1B TUBA4A TUBB TUBB4B TUFM TXN TXNDC5 TXNL1 UBA1 UBC UBE2L3 UBE2N UGP2 UNC13D VAMP8 VASP VAT1 VCL VCP VIM VNN1 VNN2 VPS26A VPS35 VPS4B VSIG10L VTN WDR1 YES1 YWHAB YWHAE YWHAG YWHAH YWHAQ YWHAZ ZG16B
Column: 41598_2024_82488_MOESM2_ESM.xlsx-Supplementary_Table_3-Unnamed_1

Genes (631): A1BG A2M A2ML1 ACLY ACTB ACTC1 ACTG1 ACTN1 ACTN4 ACTR2 ACTR3 ADAM10 ADH7 ADSS2 AGL AGT AHCY AHNAK AHSG AKR1B10 ALAD ALB ALDH16A1 ALDH1A1 ALDH2 ALDH3A1 ALDH9A1 ALDOA ALOX5 ALOX5AP AMBP AMPD3 AMY1A ANPEP ANXA1 ANXA11 ANXA2 ANXA3 ANXA4 ANXA5 ANXA6 ANXA7 AP2B1 APCS APEH APMAP APOA1 APOB APOD APOE APOH APOM AQP5 ARF1 ARF4 ARG1 ARHGAP1 ARHGDIA ARHGDIB ARL8B ARPC1A ARPC1B ARPC2 ARPC3 ARPC4 ARPC5 ARRDC1 ASAH1 ATAD3B ATP1A1 ATP5F1A ATP5F1B ATP6V1A ATP6V1G1 AZGP1 AZU1 B2M B4GALT1 BASP1 BLMH BPI BPIFA1 BPIFA2 BPIFB1 BPIFB2 BST1 C1QB C1QC C1QTNF3 C3 C4A C4BPA C5 C5AR1 C6orf58 C9 CA6 CAB39 CALM1 CALML3 CALML5 CALR CAMP CANX CAP1 CAPG CAPN1 CAPNS1 CAPZA1 CAPZB CASP14 CAT CBR1 CBR3 CCL28 CCT2 CCT3 CCT4 CCT5 CCT6A CCT7 CCT8 CD109 CD14 CD44 CD47 CD55 CD59 CD5L CD63 CD82 CD9 CDA CDC42 CDH1 CEACAM1 CEACAM5 CEACAM6 CEACAM8 CES1 CFB CFH CFL1 CHID1 CLCA4 CLIC1 CLIP1 CLTC CLU COL14A1 COL6A1 COPA CORO1A CORO1C COTL1 CP CPD CPE CPNE3 CPPED1 CRABP2 CRISP3 CRNN CST1 CST2 CST3 CST4 CST5 CSTA CSTB CTSB CTSC CTSD CTSG CTSZ CYBA CYBB CYFIP2 CYRIB DCD DECR1 DEFA3 DERA DMBT1 DNAJC3 DNM2 DPP4 DPP7 DSC1 DSC2 DSG1 DSG3 DSP DSTN DYNC1H1 DYSF ECM1 EEF1A1 EEF1G EEF2 EFHD2 EHD1 EIF4A1 EIF6 ELANE ENDOU ENO1 EPRS1 ERAP1 ERO1A ERP44 ESD EZR F11R FABP5 FAM3B FCAR FCGBP FCN1 FCN3 FERMT3 FGA FGB FGG FGR FKBP1A FLG FLG2 FLNA FLOT2 FMNL1 FN1 FOLH1 FOLR1 FTH1 FURIN FUT6 G6PD GALNT6 GANAB GAPDH GBA1 GC GCA GCNT3 GDI2 GGCT GGH GGT1 GLG1 GLIPR2 GLUL GM2A GMFG GNAI2 GNAI3 GNAQ GNAS GNB1 GNB2 GNPTG GOLM1 GPI GPRC5A GPRC5B GPRC5C GRN GSN GSR GSTO1 GSTP1 GYG1 GYS1 H2AC11 H2BC12 H3-7 H3C15 H4C1 H6PD HBA1 HBB HEBP2 HK3 HLA-C HNRNPA2B1 HP HPX HRG HRNR HSP90AA1 HSP90AB1 HSP90B1 HSPA13 HSPA1A HSPA4 HSPA5 HSPA8 HSPB1 HSPD1 HTRA1 HYOU1 IDH1 IGF2R IGLL1 IGLL5 IL18 IL1RN IL36A IMPDH2 INPP5D IQGAP1 ITGAM ITGB2 ITIH1 ITIH2 ITIH4 JCHAIN JUP KLK1 KLK10 KLK11 KLK13 KNG1 KPRP KRAS KRT1 KRT10 KRT13 KRT14 KRT16 KRT17 KRT2 KRT5 KRT6A KRT6B KRT77 KRT78 KRT80 KRT9 LAMP1 LAMP2 LCN1 LCN2 LCP1 LDHA LDHB LGALS3 LGALS3BP LGALS7 LOC102723407 LOC102724971 LOXHD1 LPO LRG1 LSP1 LSR LTA4H LTF LY6D LYN LYZ MAN1A1 MANBA MAPK1 MARCKS MCEMP1 MDH1 MDH2 ME1 MELTF MGAT1 MGP MMP8 MMP9 MNDA MPO MSN MUC1 MUC16 MUC21 MUC5B MUC7 MVP MYADM MYH14 MYH9 MYL12B MYL3 MYL6 MYO1F NADSYN1 NAGK NAMPT NAPRT NCCRP1 NCF1 NCF2 NCF4 NDRG3 NHERF1 NIBAN1 NME1 NME2 NPC2 NPEPPS NT5C2 NUCB1 NUCB2 OLFM4 ORM1 OS9 OSTF1 P4HB PADI2 PAFAH1B1 PAICS PAM PARK7 PARP4 PCBP1 PDCD6IP PDGFC PDIA3 PEBP1 PFKL PFN1 PGAM1 PGD PGK1 PGLYRP1 PGM1 PGM2 PI3 PIGR PIP PKM PLA2G2A PLG PLOD1 PLP2 PLS3 PLTP PNP PON1 PPIA PPIB PPM1L PPP1CA PRB1 PRB3 PRDX1 PRDX2 PRDX3 PRDX4 PRDX5 PRDX6 PRELP PRH1 PRKCD PROM1 PROS1 PRR27 PRSS1 PRSS27 PRSS8 PRTN3 PSAP PSMA1 PSMA2 PSMA3 PSMA4 PSMA5 PSMA6 PSMA7 PSMB1 PSMB10 PSMB2 PSMB3 PSMB4 PSMB5 PSMB6 PSMB7 PSMB8 PSMB9 PSMC2 PSMC4 PSMC5 PSMD1 PSMD11 PSMD13 PSMD2 PSMD3 PSMD4 PSMD6 PSMD7 PSMD8 PSME1 PTPN6 PTPRC PYGL QSOX1 RAB10 RAB11B RAB14 RAB1B RAB27A RAB2A RAB3D RAB5B RAB5C RAB6A RAB7A RAB8B RAC1 RAC2 RALA RALB RAN RAP1B RAP2B RARRES1 RETN RHCG RHOA RHOG RNASE3 RNH1 RNPEP ROCK1 RPS18 RTN3 RTN4 S100A11 S100A12 S100A4 S100A7 S100A8 S100A9 S100P SAA1 SBSN SDCBP SDCBP2 SDF4 SEPTIN7 SERPINA1 SERPINA3 SERPINB1 SERPINB13 SERPINB3 SERPINB5 SERPINB6 SERPINC1 SERPIND1 SERPING1 SFN SFRP1 SIL1 SIRPA SLC2A3 SLC37A2 SLC44A2 SLC6A14 SLPI SOD3 SPARCL1 SPINT2 SPRR1A SPRR3 SPTAN1 SPTBN1 SRCAP ST3GAL1 ST3GAL6 STEAP4 STK24 STOM STXBP2 TAGLN2 TALDO1 TARS1 TCN1 TCP1 TF TGFBI TGM1 TGM3 THBS1 TIMP1 TINAGL1 TKT TLN1 TMPRSS11B TMPRSS11D TOR1B TPI1 TPM3 TPM4 TPP1 TSN TTR TUBA1B TUBA4A TUBB TUBB4B TUFM TXN UBA1 UBC UBE2N UGP2 UNC13D VASP VAT1 VCL VCP VIM VNN1 VPS35 VPS4B VSIG10L VTN WDR1 WFDC2 YWHAB YWHAE YWHAG YWHAH YWHAQ YWHAZ ZG16B
Column: 41598_2024_82488_MOESM2_ESM.xlsx-Supplementary_Table_3-Unnamed_2

Genes (361): A2M A2ML1 ACTB ACTC1 ACTG1 ACTN1 ACTN4 ACTR2 ACTR3 ADAM10 AHSG ALB ALDH3A1 ALDOA ALDOC ALOX5AP AMY1A ANPEP ANXA1 ANXA11 ANXA2 ANXA3 ANXA4 ANXA5 ANXA6 APOA1 APOA2 APOB APOC1 APOD APOE AQP5 ARF1 ARF4 ARG1 ARPC1B ARPC2 ARPC3 ATAD3B AZGP1 AZU1 B2M BASP1 BPI BPIFA2 BPIFB1 BPIFB2 BROX C3 C5AR1 C6orf58 CA6 CAB39 CALM1 CALML3 CALML5 CAMP CAP1 CAPZA1 CAPZB CASP14 CAT CCT7 CCT8 CD14 CD44 CD47 CD53 CD55 CD59 CD63 CD82 CD9 CDA CDC42 CEACAM1 CEACAM5 CEACAM6 CEACAM8 CES1 CFL1 CHMP1B CLCA4 CLIC1 CLTC CLU CORO1A CRISP3 CRNN CST1 CST2 CST3 CST4 CST5 CSTA CSTB CTSB CTSD CTSG CTSZ CYBA CYBB CYFIP2 CYRIB DCD DEFA3 DMBT1 DNM2 DPP4 DSC1 DSC3 DSG1 DSG3 DSP DYNC1H1 ECM1 EEF1A1 EEF1E1 EEF2 EIF4A1 ELANE ENDOU ENO1 EZR FABP5 FCGBP FERMT3 FGA FGB FGG FKBP1A FLG FLG2 FLNA FLOT1 FOLR1 FTL G6PD GANAB GAPDH GCA GDI2 GGCT GGT1 GLIPR2 GM2A GNA13 GNAI2 GNAI3 GNAS GNB1 GNB2 GPI GPRC5B GPRC5C GSN GSR H2AC11 H2BC12 H3-7 H3C15 H4C1 H6PD HBA1 HBB HLA-B HMGB2 HNRNPA2B1 HP HRNR HSP90AA1 HSP90AB1 HSP90B1 HSPA1A HSPA5 HSPA8 HSPB1 HSPD1 HTRA1 IDH1 IGLL5 IMPDH1 IQGAP1 ITGAM ITGB2 ITIH2 ITLN1 IVL JCHAIN JUP KLK11 KRAS KRT1 KRT10 KRT13 KRT14 KRT16 KRT17 KRT2 KRT5 KRT6A KRT6B KRT73 KRT78 KRT80 KRT9 LCN1 LCN2 LCP1 LDHA LDHB LGALS3 LGALS3BP LGALS7 LOC102723407 LOXHD1 LPO LTA4H LTF LY6D LYZ MAN1A1 MCEMP1 ME1 MGP MPO MS4A3 MSN MUC5B MUC7 MVP MYH14 MYH9 MYL12B MYL6 NCCRP1 NCF1 NCF2 NDRG3 NHERF1 NME2 NPEPPS NUCB2 P4HB PARP4 PDCD6IP PEBP1 PFN1 PGD PGK1 PGLYRP1 PGM1 PIGR PIP PKM PKP1 PLA2G2A PLBD1 PLS3 PLSCR1 PLTP PPIA PPIB PRB3 PRDX1 PRDX2 PRDX4 PRDX6 PRH1 PROM1 PROS1 PRSS8 PRTN3 PSMA1 PSMA3 PSMA4 PSMA6 PSMB4 PSMB5 PTPN6 PTPRC PYGL QSOX1 RAB10 RAB11B RAB27A RAB3D RAB5C RAB6A RAB7A RAC2 RALB RAN RAP1B RHCG RHOA RHOG RNH1 RPSA RTN3 S100A11 S100A12 S100A16 S100A2 S100A8 S100A9 S100P SAA1 SBSN SDCBP SDCBP2 SERPINA1 SERPINB1 SERPINB12 SERPINB3 SERPINB5 SERPINC1 SERPINF1 SFN SFRP1 SIRPA SLC15A2 SLC44A2 SLC44A4 SLC6A14 SLPI SMPDL3B SPRR3 SPTAN1 STOM STXBP2 SYNE1 TALDO1 TCN1 TF TGM1 TGM3 THBS1 TKT TLN1 TMBIM1 TMSB4X TPI1 TSG101 TSPAN6 TUBB4B TXN TXNDC5 UBA1 UBC VAT1 VCL VCP VNN2 VSIG10L WDR1 YWHAB YWHAE YWHAQ YWHAZ ZG16B
Column: 41598_2024_82488_MOESM2_ESM.xlsx-Supplementary_Table_3-Unnamed_3

Paper: PMC11682200
